Paper: PMC8791935
Source: Rummagene, which extracts columns of genes from supplementary tables. Genes are given as human symbols even where the study used another organism, and not in the table's order.

Column: 41598_2021_4277_MOESM1_ESM.docx-0-ID
Caption: numerical weather prediction model. An ensemble of six state-of-the-art chemistry-transport numerical forecast models (Table **A3**)  Supplementary Information
Genes (6): C2 C3 C4A C5 C6 C7
